Paper: PMC9338313
Source: Rummagene, which extracts columns of genes from supplementary tables. Genes are given as human symbols even where the study used another organism, and not in the table's order.

Column: 41467_2022_32034_MOESM4_ESM.xlsx-Proteins_enriched_upon_HS-Supplementary_Data_1_HSF1-interacting_proteins_enriched_upon_heat_shock
Caption: In search for factors that regulate epigenetic modifications in cooperation with HSF**1**  Supplementary Data 1
Genes (233): AASDHPPT, ACACA, ACBD3, ACSL3, ADRM1, AKR1C1, AKR1C2, ALPL, ANXA11, ANXA4, ANXA5, AP1G1, ARAF, ARFGAP2, ATP2C1, ATP6V1A, BCL9L, CAD, CC2D1A, CCDC43, CCT5, CCT6A, CDC16, CHAF1B, CHCHD3, CHD4, CHERP, COG1, COPA, COPB2, COPG1, CPSF1, CPSF6, CREBBP, CRMP1, CSNK1A1, CTNNBL1, CTPS1, CWC15, DCTN1, DDX17, DDX18, DDX3X, DDX5, DMAP1, DNAJB4, DNAJC8, DPYSL3, EDC4, EEF1A1, EEF1D, EFHD2, EIF3M, EIF4A3, EIF4G1, EIF6, ELAVL1, EP300, EP400, ERC1, ETFB, EXOC4, FASN, FDPS, FLII, FLNA, FSCN1, FUBP1, G3BP2, G6PD, GATAD2A, GMPS, GOLGA2, GOLGA3, GOLGA5, GOLGB1, GTPBP4, HDLBP, HIBCH, HLTF, HNRNPA2B1, HNRNPD, HNRNPH1, HNRNPL, HRNR, HSP90B1, IARS1, IMMT, IPO7, IPO8, IRF2BP1, ITIH4, KARS1, KDM1A, KDM2B, KHDRBS1, KIF2C, KIF4A, KLHL21, KPNA1, KPNA2, LAMB1, LARS1, LENG1, LIG3, LIMCH1, MBNL2, MDH1, MDH2, MED14, MED20, MED23, MED24, MED27, MGA, MISP, MORC2, MOV10, MPO, MSN, MTA2, MYOF, NAT10, NCAPH, NDC1, NEK7, NOL6, NOL9, NOP56, NSF, NUCLEOLIN, NUDC, NUFIP2, NUP107, NUP205, NUP210, NUP85, NUP88, OSTF1, PA2G4, PCID2, PDCD6IP, PFAS, PGD, PGP, PHF5A, PHGDH, PLK1, POLR2A, POLR2B, PRPF8, PSMC1, PSMC3, PSMD12, PSMD2, PTBP1, PTPN23, PUM1, RAB5C, RAD50, RBM10, RBM7, RBMX, RC3H2, RFC3, RNF40, RPL13, RPL35, RPL37A, RPL8, RPL9, RPS24, RPS27A, RUVBL1, RUVBL2, SAFB2, SAP18, SCYL1, SEC13, SEC16A, SEC22A, SEC22B, SEC24B, SEC24C, SEC31A, SEC61A1, SF3A3, SF3B1, SF3B2, SFPQ, SKIC3, SLC25A13, SMC4, SMC6, SMCHD1, SNRNP200, SNRNP40, SNTB2, SNX1, SRP68, SRSF9, SSRP1, SSU72, STX5, SUGT1, SUPT6H, SYNE2, TBC1D15, THBS4, TPX2, TRIM16, TRIM24, TRIM29, TRIM33, TRIP11, TRIP6, TRRAP, TTC9, TUBB4B, TXLNG, TYMS, UCHL5, UGDH, USP5, USP7, VPS26A, WIZ, YARS1, ZBTB45, ZC3H14, ZFR, ZNF326, ZNF687

Column: 41467_2022_32034_MOESM4_ESM.xlsx-Control_HS_0-Table_S1_HSF1-interacting_proteins_enriched_upon_heat_shock
Caption: In search for factors that regulate epigenetic modifications in cooperation with HSF**1**  Supplementary Data 1
Genes (751): AAAS, AARS1, AASDHPPT, ABCE1, ACAT2, ACBD3, ACLY, ACP1, ACSS2, ACTB, ACTG1, ACTN1, ACTN4, ACYP1, ADAR, ADNP, AIMP1, AIMP2, AIP, AKAP13, AKAP8, AKR1A1, AKR1C1, AKR1C2, AKR7A2, ALDOA, ALPI, ANP32E, ANXA1, ANXA2, ANXA3, ANXA4, ANXA6, ANXA7, AP1B1, AP2A1, AP3B2, APEH, APEX1, ARAF, ARCN1, ARF4, ARHGDIA, ARHGEF2, ASNS, ATAD3A, ATP13A3, ATP2A2, ATP5F1A, ATP5MG, ATP6V0D1, ATP6V1A, BAG2, BLVRA, BPNT1, BRAT1, BUB3, BZW1, C1orf174, C4A, C9orf78, CACYBP, CAD, CADPS2, CAND1, CAPZA1, CAPZA2, CAPZB, CARM1, CAT, CBFA2T2, CBR1, CBS, CCAR2, CCDC124, CCDC171, CCDC6, CCDC74B, CCT2, CCT3, CCT4, CCT5, CCT6A, CCT7, CCT8, CDC45, CDC5L, CDC73, CDK1, CDK6, CDK7, CHMP2A, CHMP4B, CHORDC1, CIAPIN1, CKB, CLIC1, CLNS1A, CLTC, CMBL, CNBP, CNN2, CNN3, COASY, COL12A1, COLGALT1, COPA, COPB1, COPB2, COPG1, COPS3, COPS5, COTL1, CPNE1, CPSF1, CPSF2, CPSF3, CPSF4, CPSF6, CPSF7, CRMP1, CSDE1, CSE1L, CSNK1A1, CSNK2A2, CSRP1, CSTF2, CSTF3, CTNND1, CTPS1, CTTN, CUEDC2, CUL1, CUL4A, CUL4B, CWF19L1, CYFIP1, DAD1, DCP1B, DDB1, DDX1, DDX17, DDX21, DDX3X, DDX42, DDX46, DDX5, DDX6, DENND2B, DHX15, DHX9, DIS3, DKC1, DMAP1, DNAJA2, DNAJB1, DNAJB4, DNAJC7, DNAJC8, DNMT1, DPM1, DPYSL2, DPYSL3, DSP, DSTN, DYNC1H1, EDC3, EDC4, EDF1, EEF1A1, EEF1B2, EEF1D, EEF1G, EEF2, EFTUD2, EHD4, EIF2A, EIF2AK2, EIF2S1, EIF3A, EIF3B, EIF3D, EIF3I, EIF3L, EIF4A1, EIF4A3, EIF4B, EIF4H, EIF5A2, ELAC2, ELAVL1, EMC2, EMG1, ENO1, EP400, EPPK1, ERH, ESD, ESRP2, ESYT1, EWSR1, EXOSC4, EXOSC5, EXOSC6, EXOSC9, EZR, FABP5, FAF1, FAM120A, FARSA, FARSB, FASN, FBL, FERMT2, FHL1, FHL2, FKBP4, FLNA, FLNB, FSCN1, FUBP1, FUBP3, FUS, G3BP1, G6PD, GART, GATAD2B, GCLM, GCN1, GFPT1, GLMN, GLRX, GMPS, GNAI1, GNB1, GNB2, GNE, GNG12, GOLGA2, GOLGA3, GOLGA5, GOLGB1, GPHN, GPI, GSPT1, GSTM3, GSTP1, GTF2A2, GTF2B, GTF2E2, GTF2F2, GTF2I, GTF3C4, GTF3C5, GTPBP4, H2BC5, HCFC1, HDAC2, HDGF, HDLBP, HEXIM1, HMCES, HMGB1, HMGB3, HNRNPA0, HNRNPA1, HNRNPA2B1, HNRNPA3, HNRNPAB, HNRNPC, HNRNPD, HNRNPDL, HNRNPF, HNRNPH1, HNRNPH3, HNRNPK, HNRNPL, HNRNPM, HNRNPR, HNRNPU, HNRNPUL1, HNRNPUL2, HSD17B10, HSD17B4, HSF1, HSF2, HSP90AA1, HSP90B1, HSPA2, HSPA4, HSPA4L, HSPA5, HSPBP1, HSPD1, HSPH1, HTATIP2, IARS1, IDI1, IGF2BP3, IK, ILF3, INTS13, IPO5, IQGAP1, IRF2BP1, JUP, KATNAL2, KHSRP, KIF2A, KIF4A, KPNA1, KPNA4, KPNB1, KRT13, KRT38, KRT6A, KRT72, KRT84, LANCL1, LASP1, LAYN, LDHA, LDHB, LIMA1, LIMS1, LMO7, LRPPRC, LRRC47, LRRC59, LSG1, LSM6, MAGOHB, MAPRE1, MATR3, MCM2, MCM3, MCM4, MCM5, MCM6, MCM7, MCMBP, MDH1, MDH2, MED17, MEN1, MIF, MKI67, MLEC, MLF2, MRPS17, MRTO4, MSH2, MSH6, MSN, MTA2, MTHFD1, MTREX, MYL6, MYO1C, MYO1E, MYOF, NACA, NACC1, NANS, NAPA, NARS1, NASP, NBN, NCBP1, NCKAP1, NCOR1, NEK7, NELFA, NELFB, NKRF, NMT1, NOL11, NONO, NOSIP, NPLOC4, NPM1, NPM3, NQO1, NSUN2, NTMT1, NUCLEOLIN, NUDT21, NUMA1, NUP153, NUP155, NUP210, NUP35, NUP37, NUP85, NUP93, NUP98, NUTF2, OGT, OR10J1, ORC6, P3H2, PABPC1, PABPC4, PABPN1, PAFAH1B2, PAICS, PALLD, PAPOLA, PARP1, PCBP1, PCBP2, PCGF5, PCID2, PCNA, PDE4B, PDHB, PDLIM1, PDLIM2, PDS5A, PDXDC1, PFKL, PFKM, PFKP, PFN1, PFN2, PGAM1, PGK1, PHB1, PHB2, PHGDH, PIAS4, PIK3C2A, PKHD1, PKM, PKP3, PLAA, PLEC, PLOD3, PLS3, POLA2, POLD1, POLD3, POLR3C, PPFIA1, PPIA, PPM1G, PPP1CA, PPP1CB, PPP1CC, PPP4R3A, PQBP1, PRC1, PRDM6, PRDX1, PRDX2, PRDX5, PRDX6, PRKDC, PRMT1, PRMT3, PRMT5, PRPF19, PRPF3, PRPF4, PRPF6, PRPF8, PRPS1, PSMA1, PSMA3, PSMA4, PSMA5, PSMA6, PSMA7, PSMB5, PSMC2, PSMD14, PSMD2, PSMD3, PSMD7, PSME3, PSME3IP1, PSMG1, PSPC1, PTBP1, PTGR1, PUF60, PUS7, PYCR1, PYCR3, RAB10, RAB3GAP2, RAB5C, RAB6A, RAB7A, RAC2, RACGAP1, RACK1, RALY, RAN, RARS1, RBBP4, RBBP7, RBM12, RBM14, RBM3, RBMX, RBX1, RCOR1, RDH11, RDX, RECQL, RFC2, RFC3, RFC4, RFC5, RNF20, RNH1, RPA1, RPL10A, RPL11, RPL12, RPL14, RPL18A, RPL22, RPL23, RPL23A, RPL24, RPL27, RPL27A, RPL28, RPL29, RPL30, RPL31, RPL34, RPL35A, RPL36A, RPL36AL, RPL4, RPL5, RPL7, RPL7A, RPLP0, RPN1, RPRD1A, RPRD1B, RPS11, RPS13, RPS14, RPS15A, RPS16, RPS18, RPS19, RPS2, RPS20, RPS21, RPS25, RPS27A, RPS3, RPS3A, RPS4X, RPS5, RPS7, RPS8, RPSA, RRM1, RTCB, RTF2, RTRAF, RUVBL1, RUVBL2, RYR1, S100A11, S100A6, S100A7A, S100A8, SAFB, SAMHD1, SARNP, SART1, SART3, SBDS, SBNO1, SCP2, SDHA, SEC13, SEC16A, SEC23A, SEC23B, SEC24C, SEC24D, SEC31A, SEC61B, SERBP1, SETX, SF1, SF3A2, SF3A3, SF3B3, SF3B4, SF3B6, SFN, SFPQ, SLC25A6, SLC2A1, SLC35E1, SLC4A1AP, SMAD2, SMARCA4, SMARCA5, SMC1A, SMC2, SMC3, SND1, SNRNP200, SNRNP40, SNRPA1, SNRPB, SNRPD2, SNRPD3, SNU13, SNW1, SNX2, SOBP, SPIN1, SPR, SRPRB, SRRM2, SRRT, SRSF1, SRSF9, SRXN1, SSBP1, SSR4, STARD7, STAT3, STAT5A, STEEP1, STIP1, STRAP, STX5, STXBP1, SUB1, SUMO1, SUMO2, SUPT16H, SUPT4H1, SYMPK, SYNCRIP, TAF15, TAF6, TAGLN2, TALDO1, TARDBP, TARS1, TBCB, TCEA1, TCERG1, TCF12, TCP1, TFRC, THBS1, THBS4, THOC6, THRAP3, TKT, TLE3, TMPO, TNPO1, TOMM34, TOMM70, TOP2A, TP53I3, TPI1, TPM3, TPR, TRA2B, TRAFD1, TRAP1, TRIM16, TRIM24, TRIM26, TRIM28, TRIM33, TRMT112, TSEN34, TSR1, TTBK2, TTLL12, TUBA1B, TWF1, TXN, TXNL1, TXNRD1, TYMS, U2AF2, UBA1, UBA2, UBE2M, UBE2V2, UFD1, UGDH, UHRF1, UNC45A, UPF1, UPP2, USP10, USP14, USP39, USP5, USP7, UTP4, VAPA, VARS1, VARS2, VCL, VCP, VDAC2, VPS26A, VPS35, WAPL, WDHD1, WDR1, WDR3, WDR36, WDR43, WDR5, WDR70, WDR77, WRNIP1, XPO1, XPO5, XPOT, XRCC1, XRCC5, XRCC6, XRN2, YARS1, YTHDF2, YWHAB, YWHAG, YWHAQ, YWHAZ, ZBED1, ZC3H11A, ZC3HAV1, ZFPL1, ZGPAT, ZMYM4, ZNF207, ZNF326, ZYX

Column: 41467_2022_32034_MOESM4_ESM.xlsx-Heat_shock_HS_60-Table_S1_HSF1-interacting_proteins_enriched_upon_heat_shock
Caption: In search for factors that regulate epigenetic modifications in cooperation with HSF**1**  Supplementary Data 1
Genes (687): AAAS, AARS1, AASDHPPT, ABCE1, ACACA, ACAT2, ACBD3, ACLY, ACP1, ACSL3, ACTB, ACTG1, ACTN4, ADAR, ADRM1, AIMP1, AIP, AKAP13, AKAP8, AKR1A1, AKR1C1, AKR1C2, AKR7A2, ALB, ALDOA, ALPL, ANP32E, ANXA1, ANXA11, ANXA2, ANXA3, ANXA4, ANXA5, AP1B1, AP1G1, AP2A1, AP2B1, APEH, ARAF, ARCN1, ARF4, ARFGAP2, ARHGEF2, ASNS, ATAD3A, ATP2C1, ATP5F1A, ATP5MG, ATP6V0D1, ATP6V1A, BCL9L, BLVRA, BUB3, BUD31, C4A, C9orf78, CACYBP, CAD, CAND1, CAPZA1, CAPZA2, CAPZB, CBFA2T2, CBR1, CBS, CC2D1A, CCAR2, CCDC43, CCDC6, CCT3, CCT4, CCT5, CCT6A, CCT7, CCT8, CDC16, CDC45, CDC5L, CDC73, CDK1, CDK9, CHAF1B, CHCHD3, CHD4, CHERP, CHMP4B, CHORDC1, CIAPIN1, CLIC1, CLNS1A, CLTC, CMBL, COASY, COG1, COL12A1, COLGALT1, COPA, COPB2, COPG1, COPS3, COPS5, CPNE1, CPSF1, CPSF3, CPSF6, CPSF7, CREBBP, CRMP1, CSDE1, CSE1L, CSNK1A1, CSNK2A2, CSRP1, CSTF2, CSTF3, CTNNBL1, CTNND1, CTPS1, CTTN, CUL4A, CWC15, DAD1, DCP1B, DCTN1, DDB1, DDX1, DDX17, DDX18, DDX3X, DDX42, DDX46, DDX5, DHX15, DHX9, DIS3, DKC1, DMAP1, DNAJA2, DNAJB4, DNAJC7, DNAJC8, DNMT1, DPYSL2, DPYSL3, DYNC1H1, EDC3, EDC4, EEF1A1, EEF1D, EEF1G, EEF2, EFHD2, EFTUD2, EHD4, EIF2A, EIF2S1, EIF3A, EIF3D, EIF3I, EIF3L, EIF3M, EIF4A1, EIF4A3, EIF4B, EIF4G1, EIF4G2, EIF4H, EIF6, ELAC2, ELAVL1, EMC2, EMG1, ENO1, EP300, EP400, EPPK1, EPRS1, ERC1, ERH, ESD, ETFB, EXOC4, EXOSC4, EXOSC6, EXOSC9, EZR, FAM120A, FARSA, FARSB, FASN, FBL, FDPS, FHL1, FHL2, FKBP1A, FLII, FLNA, FLNB, FSCN1, FUBP1, FUBP3, FXR2, G3BP2, G6PD, GAPDH, GATAD2A, GATAD2B, GCN1, GFPT1, GLYR1, GMPS, GNB1, GNB2, GNG12, GOLGA2, GOLGA3, GOLGA5, GOLGB1, GPHN, GSPT1, GSTM3, GTF2A2, GTF2B, GTF2E2, GTF2I, GTF3C4, GTF3C5, GTPBP4, H2AZ2, HCFC1, HDAC2, HDGF, HDLBP, HEXIM1, HIBCH, HLTF, HMCES, HNRNPA0, HNRNPA1, HNRNPA2B1, HNRNPA3, HNRNPAB, HNRNPC, HNRNPD, HNRNPDL, HNRNPF, HNRNPH1, HNRNPH3, HNRNPK, HNRNPL, HNRNPM, HNRNPR, HNRNPU, HNRNPUL1, HNRNPUL2, HRNR, HSD17B4, HSF1, HSF2, HSP90AA1, HSP90B1, HSPA2, HSPA4, HSPA4L, HSPA5, HSPA9, IARS1, IGF2BP3, ILF3, IMMT, INF2, IPO5, IPO7, IPO8, IQGAP1, IRF2BP1, ITIH4, IVNS1ABP, JUP, KARS1, KDM1A, KDM2B, KHDRBS1, KHSRP, KIF2C, KIF4A, KLHL21, KPNA1, KPNA2, KPNB1, KRT19, LANCL1, LARS1, LASP1, LDHA, LDHB, LENG1, LIG3, LIMA1, LIMCH1, LIMS1, LRPPRC, LRRC47, LRRC59, LSM6, MATR3, MBNL2, MCM2, MCM3, MCM4, MCM5, MCM6, MCM7, MCMBP, MDH1, MDH2, MED14, MED17, MED20, MED23, MED24, MED27, MEN1, MGA, MIF, MISP, MKI67, MLEC, MORC2, MOV10, MPO, MSH2, MSN, MTA2, MTHFD1, MYO1C, MYO1E, MYOF, NACC1, NARS1, NAT10, NBN, NCAPH, NCBP1, NDC1, NEK7, NELFA, NELFB, NMT1, NOL11, NOL6, NOL9, NONO, NOP56, NOSIP, NPLOC4, NQO1, NR2C2AP, NSF, NSUN2, NTMT1, NUCLEOLIN, NUDC, NUFIP2, NUMA1, NUP107, NUP153, NUP205, NUP210, NUP35, NUP37, NUP85, NUP88, NUP93, NUTF2, OGT, ORC6, OSBPL10, OSTF1, PA2G4, PABPC1, PABPC4, PAICS, PALLD, PARP1, PBK, PCBP1, PCBP2, PCID2, PCNA, PDAP1, PDCD11, PDCD6IP, PDE4B, PDHB, PDLIM1, PDS5A, PDXDC1, PFAS, PFKL, PFKM, PFKP, PFN1, PGD, PGK1, PGP, PHB2, PHF5A, PHGDH, PIK3C2A, PKM, PKP3, PLAA, PLEC, PLK1, PLOD3, PLS3, POLD1, POLR2A, POLR2B, PPFIA1, PPIA, PPM1G, PPP1CA, PPP1CB, PPP1CC, PPP4R3A, PQBP1, PRC1, PRDM6, PRDX1, PRDX6, PRKDC, PRMT3, PRMT5, PRPF19, PRPF3, PRPF6, PRPF8, PSMA1, PSMA4, PSMA7, PSMB5, PSMC1, PSMC2, PSMC3, PSMD12, PSMD2, PSMD3, PSMD7, PSME3, PSME3IP1, PSPC1, PTBP1, PTGR1, PTPN23, PUF60, PUM1, PUS7, RAB21, RAB3GAP2, RAB5C, RAB6A, RAD50, RALY, RAN, RANGAP1, RARS1, RBBP7, RBM10, RBM12, RBM14, RBM7, RBMX, RC3H2, RECQL, RFC2, RFC3, RFC4, RFC5, RNF20, RNF40, RNH1, RPA1, RPL11, RPL12, RPL13, RPL23, RPL27, RPL27A, RPL30, RPL31, RPL34, RPL35, RPL35A, RPL36A, RPL37A, RPL5, RPL8, RPL9, RPLP0, RPN1, RPRD1A, RPRD1B, RPS13, RPS14, RPS15A, RPS16, RPS20, RPS21, RPS24, RPS27A, RPS3, RPS3A, RPS8, RPSA, RRM1, RTCB, RTF2, RTRAF, RUVBL1, RUVBL2, S100A8, SAFB, SAFB2, SAMHD1, SAP18, SBDS, SBNO1, SCYL1, SDHA, SEC13, SEC16A, SEC22A, SEC22B, SEC23A, SEC23B, SEC24B, SEC24C, SEC24D, SEC31A, SEC61A1, SEH1L, SF1, SF3A3, SF3B1, SF3B2, SF3B3, SFPQ, SKIC3, SLC25A13, SLC25A6, SLC2A1, SLC35E1, SMARCA5, SMC1A, SMC2, SMC3, SMC4, SMC6, SMCHD1, SND1, SNRNP200, SNRNP40, SNRPA1, SNRPD3, SNTB2, SNU13, SNW1, SNX1, SNX2, SORBS2, SPIN1, SPR, SRP68, SRRM2, SRSF1, SRSF6, SRSF7, SRSF9, SSBP1, SSRP1, SSU72, STARD7, STIP1, STRAP, STX5, STXBP1, SUB1, SUGT1, SUMO2, SUPT16H, SUPT6H, SYNCRIP, SYNE2, TAF15, TAF6, TAGLN2, TALDO1, TARDBP, TARS1, TBC1D15, TCEA1, TCF12, TCP1, TFRC, THBS1, THBS4, THOC6, TKT, TLE3, TNPO1, TOMM34, TOP2A, TP53I3, TPM3, TPX2, TRAFD1, TRAP1, TRIM16, TRIM24, TRIM25, TRIM28, TRIM29, TRIM33, TRIP11, TRIP6, TRRAP, TTC9, TTLL12, TUBA1A, TUBA1B, TUBB, TUBB4B, TWF1, TXLNG, TXN, TXNL1, TXNRD1, TYMS, U2AF2, UBA2, UBE2M, UBE2V2, UCHL5, UFD1, UGDH, UHRF1, UNC45A, UPF1, USP39, USP5, USP7, UTP4, VAPA, VARS1, VARS2, VBP1, VCL, VCP, VDAC2, VPS26A, VPS35, WAPL, WDHD1, WDR1, WDR36, WDR43, WDR5, WDR70, WDR77, WIZ, WRNIP1, XPO1, XRCC5, XRCC6, XRN2, YARS1, ZBTB45, ZC3H11A, ZC3H14, ZC3HAV1, ZFPL1, ZFR, ZNF207, ZNF326, ZNF687

Column: 41467_2022_32034_MOESM8_ESM.xlsx-Fig_1-Unnamed_10
Genes (18): CCDC117, CCT4, CCT8, CHORDC1, HSP90AA1, HSP90AB1, HSPA8, HSPB1, ISY1, LAMA5, LSM4, LY6K, PAPOLA, PTGES3, TSEN15, UBB, UBC, ZMYND8

Column: 41467_2022_32034_MOESM5_ESM.xlsx-Sheet1-Supplementary_Data_2_Time-dependent_abundance_profile_of_HSF1-interacting_proteins_during_heat_shock
Caption: (Supplementary Fig. 1a and Supplementary Data 1). Among top 31 proteins out of the **2**  Supplementary Data 2
Genes (313): AASDHPPT, ABCF1, ABI1, ACACA, ACBD3, ACSL3, ACTR3C, ADRM1, AGL, AHCY, AKR1D1, ALPL, ALYREF, ANXA11, ANXA5, AP1G1, ARCN1, ARFGAP2, ARHGEF37, ATP2C1, ATP5F1B, ATP6V1E1, ATXN2L, B3GALNT1, BAG6, BAIAP2L1, BCL9L, BDH2, BOP1, BRD8, C8orf33, CAD, CAP1, CAPRIN1, CASP5, CAST, CC2D1A, CCDC15, CCDC43, CCDC87, CCDC88C, CCT5, CCT6A, CCT7, CENPV, CEP85L, CHAF1B, CHD4, CHERP, CHLSN, CHST9, CNOT1, CNOT7, COG1, COL1A2, COL4A2, COL9A2, COXFA4L3, CPNE3, CPS1, CPSF7, CREBBP, CSNK1A1, CTNNBL1, DARS1, DCTN1, DDIT4L, DDX18, DDX27, DEPDC4, DLAT, DNAJC2, DRC11, DSG2, DUSP1, DYNC1H1, DYNC1I2, EDRF1, EEF1G, EFHD2, EIF3M, EIF4E2, EIF4G1, EIF6, ELP1, EP300, EP400, EPRS1, EXOC4, EXOSC1, EXOSC2, FAM120A, FASN, FDPS, FGD6, FLII, FREM1, G3BP2, G6PD, GAN, GBE1, GIGYF2, GLS, GOSR1, GTF3C1, GYS1, H1-10, H2AZ2, HDAC2, HDLBP, HERC1, HIBCH, HNRNPH1, HPS3, HRNR, HSPA9, IMMT, IMPDH2, INPPL1, IPO4, IPO7, IPO8, IRF2BP2, ISOC1, KARS1, KAT5, KAT7, KDM1A, KIF2C, KIF4A, KIF5B, KLHL21, KNSTRN, KPNA1, KPNA2, KPRP, KRT23, KRT33A, KRT36, KRT37, KRT82, KRTAP13-1, KTN1, LENG1, LIG3, LIMCH1, LRP1B, MCM3, MED12, MED14, MED20, MED23, MED24, MED27, MGA, MIA3, MISP, MORC2, MOV10, MPO, MRE11, MRPL19, MTDH, MYO9A, NAGK, NAP1L4, NAT10, NCAPH, NCOR2, NDC1, NDST2, NOL6, NOL9, NOLC1, NONO, NOP2, NOP56, NSF, NT5C3B, NUDC, NUDCD1, NUFIP2, NUP107, NUP205, NUP210, NUP88, OSBPL10, OSTF1, PA2G4, PAF1, PDCD6, PDCD6IP, PDIA3, PFAS, PGD, PHGDH, PLK1, POLA1, POLR2E, PPP1R13L, PRIM2, PRPF40A, PRPF8, PSMB4, PSMC1, PSMC3, PSMC6, PSMD1, PSMD12, PSMD6, PTBP1, PTPN23, PUM1, RAB14, RAB34, RAB5C, RAD50, RANBP2, RBM7, RC3H2, RNF40, RNGTT, RNPEP, RNPS1, ROCK2, RPL10, RPL13, RPL13A, RPL18, RPL35, RPL8, RPL9, RPS24, RPS6KA3, RTCB, RUVBL1, SAFB2, SAP18, SCYL1, SEC22A, SEC22B, SEC24B, SEC31A, SEC61A1, SF3A1, SF3B2, SKIC3, SLX9, SMC4, SMCHD1, SNAP29, SNAP91, SNRNP200, SNRPE, SNTB2, SON, SPTAN1, SPTBN1, SRP68, SRP72, SRSF2, SRSF7, SSB, SSRP1, SSU72, STRN, SUGT1, SUPT6H, SYNCRIP, SYNE2, TBC1D15, TBL1XR1, TEFM, TFCP2, TIAL1, TLK2, TLN1, TNRC6A, TPX2, TRA2A, TRIM24, TRIM25, TRIM29, TRIM33, TRIP11, TRIP6, TRRAP, TSPYL1, TTC9, TUBB4B, TXLNG, UBAP2L, UBE4A, UBR4, UBR5, UCHL5, UGDH, USP11, VPS18, WBP11, WDR43, WIZ, YARS1, YLPM1, ZBTB45, ZC3H14, ZC3H15, ZFAT, ZFR, ZMYM2, ZNF687, ZPR1, ZRANB2

Column: 41467_2022_32034_MOESM6_ESM.xlsx-Sheet1-Supplementary_Data_3_TRRAP-interacting_proteins_during_heat_shock
Caption: hypothesized that a TRRAP-containing HAT complex acetylates histones in HSP72 promoter. Indeed, pan-acetylated histone H**3**  Supplementary Data 3
Genes (318): ABCB6, ABCD1, ABCD3, ABTB2, ACAA1, ACAP2, ADAM12, ADGB, AGO2, AKAP1, ALG5, APEX1, APOB, APOO, ARPC2, ASTN1, BAZ1B, BBS2, BCAS2, BCR, BRCA2, BTNL3, BUB3, CAPZB, CARD8, CAV1, CD44, CDK9, CDKN2A, CENPL, CHD6, CISD2, CISD3, CLIP1, CLIP3, CLPB, CLPP, CNTRL, COBL, COPS4, COQ4, CPSF4, CPSF6, CSF3, CUL3, CWC27, DACT2, DBF4B, DDX18, DDX23, DDX24, DHCR7, DHRS3, DHX15, DHX37, DIDO1, DMBT1, DMD, DOCK5, DSC1, EBNA1BP2, ECE1, ECM1, ECPAS, EED, EHMT1, EHMT2, EI24, EIF3E, EMC6, EMG1, EP400, EPPK1, ERAL1, ESYT3, FAM3A, FANCE, FAS, FAT4, FBXL7, FGD5, FKBP8, FLII, FMR1, FOXM1, FSCB, FUBP1, G3BP2, GBA2, GBP2, GLYR1, GNAI2, GNAL, GRIK2, GRIP2, GSTM2, H1-8, HACL2, HADHB, HCCS, HCLS1, HES3, HEXA, HM13, HNRNPD, HPS6, HSPB1, IFIT1, ILF2, ILKAP, ING3, INTS7, IRAG2, ITPA, ITPR1, IVNS1ABP, JCAD, KANK2, KAT5, KDM8, KHSRP, KIF14, KIF4A, KIFC2, KMT5A, KPRP, LAG3, LAMA5, LAMP1, LETM1, LHX1, LMNB2, LRFN1, LRFN4, LSM3, LSM8, MBD3, MCM4, MDC1, MEDAG, MGST1, MKRN3, MMP24, MOB2, MPHOSPH10, MPV17, MRTFA, MRTO4, MT-CO2, MTCH2, MTDH, MUC13, MYH7, MYH9, MYL6, MYL9, NASP, NAT14, NCOR2, NDE1, NOL6, NOP2, NR1I2, NSUN2, NUDT21, NUP93, NXF1, ODR4, OGA, OTUB2, P4HA3, P4HB, PARP1, PCDH9, PCNA, PDIA3, PEX1, PI4KA, PIM2, PLB1, PLCG2, PLOD1, PLRG1, PMS1, PNPT1, PODXL, POLR1E, POLR1F, PPIA, PPIH, PPIL1, PPM1G, PPP1R3A, PPRC1, PRAP1, PRDX3, PRPF3, PRSS3, PSMD3, PSPC1, PTPRF, PTS, RAB1B, RAB34, RAB5C, RAB6A, RAB7A, RABL3, RAC2, RACK1, RAD50, RALY, RAP2A, RBL1, RBM15, RBM17, RBM3, RBM6, RBPMS, RCC1, RCL1, RDH11, REEP5, RFC4, RFC5, RGS6, RHOA, RIMS2, RIPK3, RNF17, ROS1, RPN2, RPP21, RRS1, RSL24D1, RTCB, SCAF8, SCAP, SCARF2, SCMH1, SCRT2, SDHA, SEC63, SEPTIN6, SETD2, SF3B4, SFXN1, SHPRH, SLC12A7, SLC25A15, SLC33A1, SLC9D1, SMC1A, SNRPA, SNRPD2, SOX11, SPCS3, SPIN1, SPIN4, SPTBN1, SRSF2, SRSF7, SSBP1, SSRP1, STAG3, STK36, STK38, STRBP, STT3A, SURF6, SV2C, SYNE1, TAF12, TASOR, TECR, TEF, TEX2, TFB2M, TIAL1, TIAM2, TIMM29, TIMM50, TMED7, TMOD1, TMOD3, TMX1, TRA2B, TRABD, TRAF4, TRIM21, TRNP1, TRRAP, TTLL6, TUT4, TWF1, TXNRD2, TYW5, UBR5, ULK4, UPF1, VAV2, VDAC1, VDAC2, VENTX, VMAC, VPS39, VTI1A, VWA8, WAPL, WDR5, WDR7, WDR77, WWC1, XPO5, XRCC6, ZFP37, ZMYM4, ZNF12
